Paper: PMC5449736
Gene lists read by software from the paper's tables and supplementary files (Rummagene). Names were converted to human gene symbols, whatever the organism studied; row order is not kept.

Column: MI2017-5380638.nxml--Unstimulated
Caption: gene expression of the inflammatory markers in unstimulated and LPS-stimulated cells are shown in **Table 3**  mRNA RQ values of the selected markers in unstimulated and LPS-stimulated PBMCs before and after treatment in the randomized groups. Median (25, 75 percentiles are given)Saxagliptin (n = 6)TNF-αIL-1βMCP-1IL-18CX3CR1IL-10
Genes (5): IL10, CCL2, IL1B, CX3CR1, IL18
